Paper: PMC9530036
Source: Rummagene, which extracts columns of genes from supplementary tables. Genes are given as human symbols even where the study used another organism, and not in the table's order.

Column: Table4.XLSX-Sheet1-Supplementary_Table_4_Thirty-one_differentially_expressed_proteins_enriched_in_GO_REGULATION_OF_IMMUNE_SYSTEM_PROCESS_fold_change_1_5_or_0_5
Caption: Click here for additional data file
Genes (30): APOA2, APOE, BAG6, C5, CD276, COLEC12, DYSF, GRB2, HCLS1, IGFBP2, IGLL5, IL18, MATR3, NPLOC4, ORM1, PARK7, PSMA3, PSMA4, PSMB6, PSMD1, PSMD2, PSME1, PSMF1, SERPINB9, SERPING1, SPTA1, STAT1, SWAP70, TFRC, XRCC6

Column: Table3.XLSX-proteins_in_biological_process-Supplementary_Table_3_Forty-two_differentially_expressed_proteins_enriched_in_GO_IMMUNE_EFFECTOR_PROCESS_fold_change_1_5_or_0_5
Caption: Click here for additional data file
Genes (41): A1BG, AGL, ANPEP, APOA2, C5, CD44, CHI3L1, CNN2, CSTB, CTSB, CTSD, DYSF, GDI2, GRB2, GSTP1, HUWE1, IGLL5, IL18, MAN2B1, MPO, NDUFC2, NPLOC4, ORM1, PFKL, PGRMC1, PRDX1, PRDX6, PSMD1, PSMD2, RAB5C, RAP1B, S100A8, SERPINB1, SERPINB9, SERPING1, SLC44A2, STAT1, STOM, SWAP70, TFRC, XRCC6
